Gene lists read by software from the paper's tables and supplementary files (Rummagene). Names were converted to human gene symbols, whatever the organism studied; row order is not kept.

Genes (11): CASP3 CASP8 BAX CCND1 MTOR CASP9 AKT1 BCL2 PTEN CDK4 DACT1
Column: RPS-15-390.nxml--Genes
Caption: were independently repeated at least 3 times (26). Gene-specific primer sequences are presented in **Table 1**  List of primers used in this studyPTENDACT1AKTMTORGSK3βC-MYCCDK4CCND1BAXBCL2CASP3CASP8CASP9β-actin

Paper: PMC7714018
